Paper: PMC11729140
Gene lists read by software from the paper's tables and supplementary files (Rummagene). Names were converted to human gene symbols, whatever the organism studied; row order is not kept.

Column: 40618_2024_Article_2419.nxml-Table_4-PROTEIN
Genes (6): SERPINB6, CTSO, FLII, FAP, LILRA5, CDH2

Column: 40618_2024_2419_MOESM2_ESM.xlsx-Table_S1-Assay; 40618_2024_2419_MOESM2_ESM.xlsx-Table_S4-Olink_Target_96_Metabolism_v_3405
Genes (91): CLUL1, TXNDC5, ALDH1A1, PPP1R2, DIABLO, NECTIN2, CCDC80, ANGPTL7, SNAP23, CD1C, ENPP7, FCRL1, LRIG1, CLMP, APEX1, MCFD2, ANXA11, QDPR, PILRB, GHRL, ACP6, S100P, IGFBPL1, SERPINB6, RNASE3, COMT, KYAT1, VCAN, NADK, ADGRG2, SOST, FBP1, CLEC5A, AHCY, CHRDL2, DDC, TYMP, GAL, CANT1, CD2AP, ANGPTL1, USP8, ENO2, DAB2, DPP7, TYRO3, BAG6, ENTPD5, RTN4R, APLP1, KLK10, CD164, NPDC1, GLRX, CA13, GRAP2, NQO2, SSC4D, SUMF2, SERPINB8, METRNL, ADGRE2, TFF2, FKBP4, SIGLEC7, CDH2, SDC4, FAM3C, THOP1, LRP11, HDGF, TSHB, ARG1, LILRA5, ITGB7, CTSH, CDHR5, ANXA4, TINAGL1, NOMO1, PAG1, CTSO, ROR1, CRKL, CLSTN2, MEP1B, SEMA3F, NPTXR, ANGPT2, CD79B, REG4

Column: 40618_2024_2419_MOESM2_ESM.xlsx-Table_S1-Assay_1; 40618_2024_2419_MOESM2_ESM.xlsx-Table_S4-Olink_Target_96_Cardiometabolic_v_3604
Genes (91): TIMD4, VCAM1, TGFBI, CFHR5, UMOD, SPARCL1, SELL, TCN2, PAM, SERPINA5, MFAP5, PLTP, SERPINA7, QPCT, ANG, NCAM1, NRP1, THBS4, REG1A, FCGR2A, COL18A1, GNLY, LILRB5, GP1BA, EFEMP1, MET, MEGF9, PTPRS, TGFBR3, MBL2, ANGPTL3, VASN, ST6GAL1, TNXB, DPP4, NID1, F7, CD59, AOC3, IL7R, CA4, CNDP1, PRSS2, CRTAC1, GAS6, LCN2, REG3A, NOTCH1, COMP, LILRB1, ICAM3, TNC, PROC, FAP, C1QTNF1, KIT, CHL1, CCL5, LYVE1, CD46, LILRB2, F11, LTBP2, C2, CA1, FCN2, SAA4, ENG, CES1, FCGR3B, DEFA1, CA3, OSMR, TIE1, CDH1, CST3, CCL14, IGFBP3, ICAM1, PRCP, TIMP1, APOM, FETUB, CR2, IGFBP6, PLXNB2, ITGAM, PCOLCE, PLA2G7, CCL18, SOD1

Column: 40618_2024_2419_MOESM2_ESM.xlsx-Table_S2-Assay
Genes (182): TGFBR3, NPDC1, CD164, BAG6, KYAT1, COMT, APLP1, ALDH1A1, IGFBP3, CCL14, QDPR, CD1C, DIABLO, ENG, DPP7, SELL, APOM, ENO2, ICAM3, REG1A, CTSH, HDGF, GP1BA, OSMR, GLRX, AHCY, TIE1, DAB2, CD59, PAM, CTSO, SSC4D, PTPRS, NQO2, CD46, KLK10, TSHB, PAG1, LYVE1, GRAP2, S100P, ARG1, SOD1, CST3, CLEC5A, TXNDC5, PRCP, ST6GAL1, CNDP1, COMP, LILRB2, ENTPD5, UMOD, LILRA5, ENPP7, PILRB, F11, CR2, SOST, ICAM1, PLXNB2, NECTIN2, ROR1, SERPINB6, LCN2, NID1, DDC, EFEMP1, USP8, TGFBI, LRP11, SIGLEC7, ANXA11, NRP1, ITGAM, ACP6, NPTXR, CLUL1, TFF2, CHRDL2, CANT1, FCGR2A, ANGPTL7, TYMP, FBP1, THOP1, CA1, REG3A, CFHR5, IGFBP6, CRKL, ITGB7, AOC3, SERPINA5, VASN, C1QTNF1, PLA2G7, CCDC80, CDHR5, FKBP4, GAS6, NADK, FETUB, CLMP, MET, METRNL, FAP, SERPINB8, MEP1B, COL18A1, SDC4, IGFBPL1, PLTP, PROC, PRSS2, TIMD4, IL7R, ANGPTL3, TNC, ADGRE2, ANGPTL1, CD79B, SEMA3F, TCN2, ANG, PPP1R2, MBL2, TIMP1, NCAM1, SERPINA7, LILRB5, SAA4, TNXB, QPCT, FAM3C, FCRL1, GHRL, GNLY, CCL5, CHL1, TINAGL1, VCAN, RNASE3, FCGR3B, NOTCH1, RTN4R, CA4, MCFD2, CCL18, ANXA4, LTBP2, GAL, MFAP5, CA13, VCAM1, LILRB1, CDH1, CES1, DEFA1, F7, CD2AP, REG4, THBS4, MEGF9, DPP4, TYRO3, ANGPT2, SNAP23, CLSTN2, CDH2, CRTAC1, C2, SUMF2, LRIG1, PCOLCE, NOMO1, ADGRG2, FCN2, SPARCL1, CA3, APEX1, KIT
